Paper: PMC4190101 (part 4 of 4)
Gene lists read by software from the paper's tables and supplementary files (Rummagene). Names were converted to human gene symbols, whatever the organism studied; row order is not kept.

Column: pone.0108818.s005.xls-Cor-Gene
Caption: Lists of chosen features and their selection probability (breast cancer). (XLS)  Click here for additional data file
Genes (1016): A2M, AASS, ABCB1, ABCD1, ABCD4, ABCG2, ACKR1, ACSL5, ACTL6A, ADAMTS5, ADCY9, ADD1, ADD3, ADGRA2, ADGRG1, AFF1, AFF4, AGGF1, AGTR1, AIMP2, AKAP11, AKAP12, AKT3, ALDH1A1, ALDH1A2, ALDH2, ALDH3A2, ALDH3B2, ALG3, ALKBH1, AMIGO2, ANK2, ANP32E, ANXA11, AP1B1, AP1G1, AP1S1, APLP1, APLP2, APOBEC3B, APOOL, AQP1, AQP5, AQP9, ARAP1, ARHGAP19, ARHGAP6, ARHGDIB, ARHGEF10, ARHGEF10L, ARHGEF12, ARHGEF3, ARHGEF40, ARID5A, ARID5B, ARL6IP5, ARMC2, ASCL1, ASF1B, ASPM, ATAD3A, ATAD5, ATM, ATN1, ATP10D, ATP2A2, ATP2C1, ATP5F1B, ATP8A1, AURKA, AURKB, BACH2, BAG1, BAG4, BAHCC1, BAIAP3, BANK1, BATF, BHLHE41, BIN3, BIRC5, BLNK, BLZF1, BMERB1, BMP4, BRAP, BRCA1, BRF2, BRIP1, BTG1, BTG2, BTN3A1, BUB1, BUB1B, BYSL, BZW2, C16orf95, C1R, C1S, C1orf21, C2orf42, C3, C5AR1, C7, CACNB2, CACYBP, CADM1, CALHM2, CAMK2B, CAMK2G, CAMSAP1, CAPN3, CAPN6, CASD1, CAV1, CAVIN2, CBFA2T3, CBFB, CBS, CBX3, CBX6, CBX7, CCDC69, CCDC92, CCL19, CCL21, CCNA2, CCNB2, CCND2, CCNE1, CCNE2, CCNI, CCR6, CCT2, CCT6A, CD14, CD1C, CD1E, CD200, CD27, CD28, CD48, CD55, CD79A, CDC20, CDC45, CDC6, CDC7, CDCA3, CDCA8, CDH1, CDK1, CDK13, CDKN1C, CDKN3, CDO1, CDS2, CDT1, CELF2, CENPE, CENPF, CENPI, CENPN, CENPU, CEP55, CFD, CFL1, CFP, CH25H, CHAF1A, CHD5, CHL1, CHML, CHN2, CHRDL1, CIAPIN1, CILP, CKAP5, CLCN4, CLDN5, CLDN7, CLEC11A, CLEC5A, CLGN, CLIC2, CLIC5, CLU, CNN1, CNOT1, COL14A1, COL16A1, COL17A1, COL19A1, COL6A2, COL6A3, COQ9, COX15, CPA3, CPE, CPQ, CREBBP, CREBL2, CRTC3, CTDSP1, CTNNAL1, CTNND2, CTSB, CTSD, CTSO, CTSV, CX3CR1, CXCL12, CXCL8, CYCS, CZIB, DAZAP2, DBF4, DBF4B, DCHS1, DCN, DDT, DDX28, DDX31, DDX39A, DENND5B, DEPTOR, DHCR7, DHFR, DIO2, DIRAS3, DKK2, DLC1, DLGAP5, DMD, DNAH2, DNAJC11, DNAJC5G, DNASE1L3, DND1, DNER, DNM1, DNMBP, DNTTIP2, DOK1, DONSON, DPY19L3, DPYSL2, DUSP3, E2F3, ECPAS, ECT2, EDNRA, EFCAB14, EIF1AX, EIF4EBP1, EIF4G1, ELF1, ELL2, ELL3, ELMO1, ELN, ELP5, EMCN, EML1, EML3, EN2, ENDOD1, ENO1, ENPP2, ENTPD1, EP400, EPCAM, EPHA3, EPOR, EPRS1, EPS15, EPS8, ERAP2, ERCC6L, ERG, ERO1A, ESPL1, EVL, EXO1, EZH1, EZH2, FA2H, FAM110B, FAM117A, FAM149A, FAM53B, FANCA, FANCI, FAS, FAT4, FAXDC2, FBL, FBLN1, FBLN5, FBXL12, FBXL17, FBXL7, FBXO5, FBXW4, FCER1A, FEN1, FGA, FGF18, FKBP9, FLI1, FLT3LG, FMOD, FNBP1, FOXF2, FOXM1, FRZB, FUT8, FXYD1, FXYD6, FYCO1, FYN, FZD4, G6PD, GABARAP, GABPB1, GABRP, GALNS, GALNT14, GAPDH, GAS6, GAS7, GCLM, GEM, GFPT1, GGH, GIGYF2, GIMAP6, GINS1, GINS3, GJA4, GJB5, GLRX2, GLT8D2, GMPS, GNAI3, GNAL, GNAS, GNG11, GNG2, GNG7, GNL2, GOT2, GPATCH2L, GPM6A, GPR135, GPR153, GPR161, GPR18, GPRASP1, GPSM2, GRM5, GSPT2, GSR, GTF3C4, GTF3C5, GTPBP4, GTSE1, GUCY1A1, GUCY1B1, GULP1, H1-4, H2AZ1, H2AZ2, H6PD, HAPLN1, HBP1, HEG1, HGF, HHEX, HJURP, HLA-DPA1, HLA-E, HLF, HMG20A, HMG20B, HMGCR, HMGCS1, HMMR, HMOX1, HNF4G, HNRNPH1, HOXD3, HPS1, HPSE, HS3ST1, HSD17B11, HSP90AA1, HSPA5, HSPG2, HTATIP2, HTR2B, HYAL2, ICAM2, ICAM3, ID1, ID3, IDI1, IGF1, IGFBP4, IGFBP6, IGK, IL16, IL33, IL4R, IMPDH2, INPP1, INPP4A, INPP5J, INSIG1, INSL3, INTS1, IPO7, IRAG2, ISCU, ITFG1, ITGBL1, ITIH3, ITM2A, ITM2C, ITPK1, ITSN1, JADE2, JAK1, JAM2, JAM3, JCAD, JCHAIN, KANK2, KAT6B, KATNB1, KCNG1, KCTD12, KCTD15, KDELR2, KHNYN, KIAA0040, KIAA0930, KIF11, KIF13B, KIF14, KIF15, KIF18A, KIF18B, KIF20A, KIF23, KIF2C, KIF4A, KIF5C, KIFAP3, KIFC1, KL, KLF9, KLHL3, KMT2A, KRAS, KRT37, KRT9, L2HGDH, LAD1, LAMA2, LAMP5, LARP4, LARP4B, LAT, LBP, LCK, LDB2, LDHA, LEF1, LGALS2, LHFPL6, LHX2, LIMCH1, LIPT1, LMAN1, LMNB1, LMO2, LMOD1, LOC728392, LONP1, LOXL1, LPAR2, LPAR6, LPIN2, LPP, LRIG1, LRRC1, LRRC17, LRRC57, LRRC8B, LRRN3, LRRTM3, LSM1, LSP1, LSR, LTB, LTBP2, LTBP4, LTC4S, LYL1, LYPD1, MAB21L1, MACF1, MAD2L1, MAF, MAN1A1, MAP1LC3A, MAP2K7, MAP3K12, MAP7, MAPK6, MAST3, MAX, MBNL1, MCM10, MCM2, MCM3, MCM4, MCM6, ME1, ME2, MECOM, MED13L, MED27, MEF2C, MEIS1, MEIS2, MELK, MEOX1, MFAP4, MFN1, MFNG, MGRN1, MKI67, MKNK2, MLEC, MMP12, MMRN2, MN1, MOB1A, MOXD1, MRPL17, MRPL19, MRPS18A, MS4A1, MSH6, MSR1, MT1X, MTA1, MTCH2, MTERF4, MTMR1, MTPAP, MYBL2, MYCBP2, MYH11, MYLIP, MYO9A, MYRF, N4BP2L1, NABP2, NAE1, NAP1L3, NAPG, NAT1, NCAPD3, NCAPG, NCAPG2, NCAPH, NCOA2, NCOR2, NDC80, NDN, NDST2, NEFH, NFIB, NFKB1, NFX1, NFYA, NFYB, NHLRC2, NIBAN1, NINJ2, NKX2-1, NLRP1, NME3, NMU, NOD2, NOP53, NOTCH2, NOVA1, NPC2, NPEPL1, NPY1R, NQO1, NQO2, NR2F1, NR2F2, NR3C1, NR3C2, NR5A2, NRIP2, NSDHL, NUP50, NUP93, NUSAP1, OGFOD2, OGN, OIP5, OLFML1, OMD, OSR2, OTOF, OTULINL, P2RY13, P2RY14, P2RY2, P4HA2, PAEP, PALM, PARVA, PBK, PBXIP1, PCBP2, PCF11, PCLAF, PCSK5, PDE1A, PDE4DIP, PDGFD, PDGFRA, PDGFRB, PDGFRL, PDIA6, PDS5A, PDZRN3, PECAM1, PEG10, PEG3, PFDN5, PFKFB4, PFKP, PGAM1, PHLDA2, PHLDB1, PHTF2, PIK3CD, PIK3CG, PIK3IP1, PIMREG, PIP4K2A, PJA2, PKMYT1, PKNOX1, PKP3, PLA2G4C, PLAAT1, PLAC8, PLAGL1, PLAU, PLCL2, PLEKHA4, PLEKHG6, PLEKHJ1, PLK1, PLK4, PLPP1, PLSCR4, PLXDC1, PLXNB3, PLXNC1, PNMA2, PNRC1, PNRC2, POLQ, POLR2C, POM121, POMP, POU2AF1, POU2F2, PPARG, PPFIA1, PPFIA4, PPM1F, PPP1R12B, PPP1R16B, PPP2R5C, PPP3CB, PPP3CC, PRC1, PRCP, PRDX1, PRKAB1, PRKACB, PRKCB, PRKCH, PRMT2, PROS1, PRPF40A, PRR5L, PRSS12, PSD3, PSG1, PSMC3IP, PSMD7, PTGDS, PTGER4, PTGIS, PTP4A2, PTPN6, PTPRA, PTPRE, PTTG1, PUS7, RAB11A, RAB1A, RAB3B, RAB5B, RAB6B, RABEP1, RAC2, RACGAP1, RAD1, RAD51, RAD51AP1, RAD54L, RALA, RAMP2, RANBP10, RANBP9, RANGAP1, RASGRP2, RASL12, RASSF2, RBL1, RBMS3, RBPMS, RC3H2, RCAN2, RCBTB2, RERE, RERGL, RETREG2, RFC3, RFTN1, RFWD3, RGL1, RGS13, RGS5, RGS9, RHOBTB1, RING1, RIPOR2, RNASE2, RNASEH1, RNF10, RNF220, RNF38, RNMT, ROBO1, ROR1, RPL29, RPL34, RPL6, RPP25, RPS15A, RPS25, RPS26, RPS6, RPS9, RRAD, RRM1, RRM2, RRP15, RTN1, RUNX1T1, RXRA, S1PR1, SAP30, SCG2, SCN3A, SCN3B, SCPEP1, SDF4, SDS, SEC24A, SEC61G, SELE, SELL, SELP, SERINC1, SERPINB8, SERPINE2, SESN1, SETD6, SEZ6L, SEZ6L2, SF3B3, SFN, SFRP1, SFRP4, SFTPC, SFTPD, SH2D3A, SH3BP5, SH3GL3, SH3GLB1, SHCBP1, SIGLEC8, SIK3, SIM2, SKP2, SLC11A1, SLC15A1, SLC16A1, SLC19A1, SLC1A1, SLC25A13, SLC25A24, SLC25A5, SLC26A6, SLC35D1, SLC37A1, SLC38A7, SLC43A3, SLC4A1AP, SLC6A8, SMAD3, SMARCA2, SMC2, SMC4, SMURF1, SNAI1, SNCAIP, SNRK, SNRPA, SNX5, SOBP, SOCS6, SORL1, SORT1, SOX17, SOX18, SP100, SP2, SPAG5, SPARCL1, SPC25, SPDL1, SPINK1, SPP1, SPRR1A, SPRY1, SPTAN1, SRCIN1, SRD5A1, SRPK1, SRSF5, SRSF7, SSPN, ST3GAL6, STARD13, STARD5, STAT5B, STC1, STIL, STK17A, STK26, STOM, STRN, SUCLG2, SVIL, SYNE1, SYNE3, SYNM, SYNPO, SYNRG, TACC3, TALDO1, TAOK2, TASOR, TBC1D12, TBC1D2B, TCF4, TCP11L1, TDO2, TEAD4, TECPR2, TFE3, TGFB1, TGFB3, TGFBR2, TGFBRAP1, TGM4, THBS4, TIMCC, TIMM17A, TIMM23, TJAP1, TK1, TLE4, TLN2, TMED5, TMEM147, TMEM208, TMEM255A, TMOD3, TMPO, TMPRSS3, TMT1A, TMX4, TNFAIP8, TNFRSF14, TNFRSF17, TNKS, TNN, TNS1, TNS2, TNXB, TOB2, TOP2A, TP63, TPD52L1, TPI1, TPSAB1, TPSB2, TPT1, TPX2, TRAK2, TRANK1, TRAPPC12, TREM1, TRIM2, TRIM33, TRIM8, TRIO, TRIOBP, TRIP13, TROAP, TSFM, TTC17, TTC28, TTK, TTPAL, TUBA1C, TUBB4B, TUBGCP4, TULP4, TXNIP, TYMS, UBE2A, UBE2C, UBE2D4, UBE2I, UBE2S, UCHL5, UGGT1, UGT2B17, USP10, USP33, USP4, VASH1, VDAC3, VEGFA, VILL, VPS11, VPS13C, VSTM4, WASF2, WBP1L, WBP2, WDHD1, WDR47, WDR82, WIF1, WIPF1, WLS, WSB1, XPC, XPO4, XRCC4, YKT6, YME1L1, ZBTB14, ZBTB16, ZBTB4, ZBTB40, ZCCHC24, ZDHHC13, ZDHHC17, ZEB1, ZFP36L2, ZFPM2, ZHX2, ZHX3, ZNF189, ZNF230, ZNF394, ZNF395, ZNF410, ZNF423, ZNF682, ZNF8, ZNF93, ZWINT, ZZEF1
